Paper: PMC5331713
Gene lists read by software from the paper's tables and supplementary files (Rummagene). Names were converted to human gene symbols, whatever the organism studied; row order is not kept.

Column: 13075_2017_1237_MOESM3_ESM.docx-0-Gene_symbol
Genes (144): AAMP, AATF, ABCB8, ABHD4, AHSA1, ANP32E, ANXA3, APOL1, APOL6, APOO, ARF3, ARPC4, ARRDC4, ATP6V0E1, AZU1, BANF1, BAX, BCAP31, BST2, BTN3A2, C1QA, C2, C3, CCR1, CDIPT, CEACAM8, CFAP298, CHMP5, CIMAP1B, CLN5, CMPK2, CNP, CTSC, CTSL, DCLRE1B, DCPH1, DDRGK1, DEFA3, DEFA4, DNAJC8, DNLZ, DPAGT1, EID2, ELANE, ELOF1, ELP5, EPSTI1, EXO5, FAM32A, FKBP2, GBA1, GPKOW, GPR33, HERC5, HMGN5, HTATIP2, IFI35, IFI44, IFI44L, IFI6, IFIT1, IFIT2, IFIT3, IFIT5, IFITM3, IK, ING4, ISG15, KRT14, LAMTOR2, LAMTOR5, LAP3, LMO2, LY96, LYRM1, MAGED2, MED11, MGAT1, MGST3, MPND, MRPL13, MRPL15, MRPL24, MRPL50, MRPS14, MRPS18C, MS4A3, MS4A7, MVP, NDUFAF4, NELFE, NFE2L3, NUCB1, OAS2, OASL, OAZ2, ORMDL2, P2RX4, PCTP, PDE7B, PEX19, PFDN6, PLEKHO1, PMVK, PPP1R7, PRTN3, PSMC5, PTGER2, PTPA, PTTG1IP, RAB39A, RFK, RNF25, RPS27L, RRAGA, RSAD2, RTF2, SDC4, SDF2L1, SERPING1, SLC67A1, SLPI, SMIM12, SNX12, SPATS2L, SPR, STK16, STK32B, THYN1, TICAM1, TMEM219, TMEM39B, TMX2, TNFSF12, TRAPPC6A, TSLIG2, TSR2, TSSC4, USF1, VMA22, VTI1B, WDR18, YBEY, YIPF3
